Paper: PMC2910954
Gene lists read by software from the paper's tables and supplementary files (Rummagene). Names were converted to human gene symbols, whatever the organism studied; row order is not kept.

Column: IJHG-15-78.nxml--Isoenzymes
Caption: ethnic background Noteworthy is the variation in Drug Metabolism enyzme in various ethnic groups [**Table 1**]  Classifi cation of various families of CYP ISO-enzymeCYP2A6CYP2B6CYP2C8CYP2C9CYP2C18CYP2C19CYP2D6 "debrisoquine hydroxylase" (about 2% of liver CYP, the only active 2D in man {rats have ~six!}) found mainly in the liver, with LITTLE intestinal activityCYP2E1 (about 7% of liver CYP)
Genes (6): CYP2A6, CYP2B6, CYP2C18, CYP2C19, CYP2C8, CYP2C9
